Paper: PMC7138729
Gene lists read by software from the paper's tables and supplementary files (Rummagene). Names were converted to human gene symbols, whatever the organism studied; row order is not kept.

Column: v1.xml-TABLE_1-Acronym
Genes (6): IL10, VEGFA, GFAP, IL6, IL17A, CXCL10
